Gene lists read by software from the paper's tables and supplementary files (Rummagene). Names were converted to human gene symbols, whatever the organism studied; row order is not kept.

Genes (433): RPL13A SOCS2 ACADVL PROS1 RPL22 RPS25 CASTOR1 RPL26 PDLIM1 RPL29 TMC8 RTN2 ZNF814 TRIM66 FASTKD4 RPS24 GOLGA8A NPC2 RPS14 LTB4R EEF1G SEC16B SALL4 TBC1D23 GNG7 ENHO PCMTD2 PENK ABCA5 ARHGAP4 LMTK3 OLFML3 RPL27A MOSPD3 GCA POU4F1 H6PD FZD2 RPL32 WNK4 AMY2B GAPT UCN ADA2 CLSTN3 CCT3 PET100 ZNF503 RPL36A AZU1 F11R TCEAL4 SERTAD3 CHCHD1 TMEM41B RPS20 RPL27 CA11 RPL34 KANSL1 C3 RPS4X MARCKS SEZ6L2 PHETA1 TRAF1 TPT1 NPDC1 MS4A3 RPL37 FGL1 MTURN NCAM2 TMEM60 PPOX RPS19 ZNF652 TRMT1 TMEM102 ZNF768 NOP53 TRABD SCAND1 COL6A2 ZNF276 RPS18 NME3 NR2F6 NPTX1 DDIT4 MROH6 SNX24 CFD PRTN3 MMP15 RNF181 METRN GPBP1 LTC4S TMEM9B LRRC45 RPL28 SESN1 OBSL1 ARLN DEFB1 RPL31 PIPOX NDUFA5 LTA4H PNRC1 PBXIP1 GCSH ALG13 HLA-DQB1 ARHGEF17 TRAPPC5 SUOX GPSM1 PGGHG CLEC11A MEGF6 SDSL NOXA1 TIMCC BBLN DGKH CTSF ELANE NUDT2 RPLP1 CCDC85B ATG16L2 PTCH2 PATL2 VMA22 RPL9 MILR1 RPS3A EPAS1 CST3 EIF3F ZNF317 NOL9 GOLGA8M PIP5KL1 USF2 CRTC2 ZNF74 PEAK3 JOSD2 DENND6B RPL14 SLC40A1 BUD13 IQCC CBX7 SEMA4A PYROXD2 RPL18A PI4KB ATG14 MARCHF2 B9D2 PRAM1 ANKRD24 ADAT2 COL4A5 ITGAX UCP2 ZC3H12D P4HTM CCDC9B LRRC37A3 PALD1 CCDC24 CETN2 SEMA6B DCAF5 CEBPD GOLGA8N CD300LF NOTUM C1QTNF6 VAMP8 CYB5R1 ALKBH7 KDM1B RPS13 IGFBP2 ALDOC RPL37A NPIPA5 CCDC28A MAGEB2 AAMDC HLA-DRA RPL17 STING1 WDTC1 FAM117B ZNF75D YPEL5 APOE RPS27A TP53INP2 ECH1 ZNF514 CCNG2 ITGA3 CYTH2 FBXW4 BBS5 ZSCAN30 RPP25L OSBPL7 ARRDC4 RABAC1 ID2 ZNF564 RPL10A FRAT1 RPL24 PLD3 RPL23 KLKB1 CD37 TMEM222 CLDN9 THEM6 ZNF580 CASTOR2 RPS11 RPS23 CDK5RAP3 GPA33 TBKBP1 C2orf81 GTF2IRD2 RPL30 PPM1H ZMYM6 CAPS H2BC21 NPIPB11 FLNA CYBA PLA2G4B ETFB KCND1 TOMM7 LAMTOR4 CSF3R ATP5MJ PPIC RNASET2 COMMD6 BCL7C MYPOP TMT1A PTP4A3 COL11A2 GLRX FUCA1 C2CD2 GCFC2 IFI27L2 RPS9 F13A1 C2orf42 HOXB3 COPS9 ZNF414 AIG1 COL9A2 EMB ZNF439 NCKAP5L ARSA ZNF350 S100A8 EEF1A1 TCIRG1 C5 NPIPA1 TMEM256 SEPTIN3 UPK3BL1 SDF2L1 CAMKK2 ST6GALNAC4 RPL36 FMO5 UQCR11 SLPI STAC3 NUDT14 MSRB3 ZNF160 MAP3K10 DOC2A CYSRT1 TRANK1 ZNF518A NCALD RPS28 HIF1AN NREP ZNF69 NFYA DHRS9 TF AOC1 ARF5 FCGRT TANGO2 PPP1R35 PTGDS PDK2 TRAPPC6A TMEM9 FES ZCCHC17 DOLPP1 TXNIP C1QA CITED4 SEL1L3 ARHGAP9 GRN SLC16A9 GSDMD PKP4 DLX3 SYF2 A1BG RPL15 NKD2 CRYL1 OAZ2 RPS16 CRELD2 PHRF1 IL2RG ABHD3 PRDX5 MED18 RALGAPA2 PPP1R3A TBC1D1 SMIM20 DNPH1 RPS29 S100A4 ESPN ABHD17A UNC13D RPS8 TMEM37 NFE2 USP35 FBXO44 RPL21 RPS27 MXD4 RPL39 AIFM3 IFT172 CLIC2 ZNF528 COPG2 ZEB1 FAM120B CD59 UBXN6 GABBR2 CFP S100A6 CAPN3 NDUFA2 UVSSA HENMT1 COX7A2L ANKRD13D FAM168A PIGZ CTSG COX19 RPL7 COL6A1 GABARAP COA5 BTN3A2 CSTA NBPF1 RPL13 MS4A4A RPS6 HOXA10 SLC25A42 KCNE3 RPL35A GTF2H5 NAIP STXBP2 FOS CCDC32 RPS12 CXCR4 ORAI3 CCDC88B GAL3ST4 RPLP2 TMEM101 UCP3 RPS10 MAP1LC3A MYOZ1 TRPM4 CES3 PPDPF G0S2 PRUNE2 CRY2 S100A9 RPS21 MAGEA4 ATP5MC2 POLE4 HLA-DMA ZNF579 BIK RPS3
Column: NIHMS956886-supplement-Table_2.xls-THP1_THP2_cds_exp_down-gene
Caption: their variability was assessed using the cuffdiff and cuffnorm tools within Cufflinks, respectively (See **Supplemental Table 2**)

Genes (760): SEC24D LPXN SLC2A1 TRUB1 SEPTIN3 PHLDB1 BATF AHI1 FASN GCC2 PTER ACTN1 CDKN1A EFR3A RCBTB1 FBXW2 MICAL2 CBL BNIP2 CORO7 PLS3 FRAT2 CENPF RFC2 RRM2 UBE2L6 SUPT16H TTLL4 NRIP1 NIBAN2 GNLY ZBTB2 CDC42SE1 NUP205 MATR3 TPM4 HRH1 USP13 DHX37 RELB GDF15 RNF145 NUDCD1 IRF2 CCT7 HIVEP2 PRPS1 LMAN1 SLBP PLSCR1 SHCBP1 RTCA SQLE RBM22 HNMT NHLRC2 TPM3 OXCT1 ZNHIT6 RNF2 ELOA MYO10 CDC6 MTHFD2 MYO1C GPI DNTTIP2 FILIP1L HSD11B1 MEX3C KHDRBS1 CYP2S1 CYC1 ARHGAP18 CCDC69 LDHA COQ10B MAST2 HSPA4L HSPA9 ACSL3 XPR1 RAB3IL1 WDR3 GPNMB ILF3 ATP2B1 MKI67 EFCAB14 DYM TRMT6 PRKAR2A TOR1B POLR1F RPF2 HK2 CSPG4 CLDND1 RNF213 MYO1E HJURP CORO1C ASPM FADS1 FBXO6 FADS2 LUC7L KLF10 RAD51C ELK4 BTG2 HSPA6 ZW10 TMED5 CTDSPL2 E2F8 CDC42EP1 PEA15 GMNN GAL SAR1B LPL MICU1 NOM1 S100A10 STOM SRXN1 CAMSAP1 HIGD1A ECM1 TIMP3 THAP4 ESCO2 NUP35 WWC2 CAP2 CERS6 PSMC6 PRKAR1A MSN RTF1 C3AR1 FBXL3 BATF3 PPP4R3B IFIT1 TANGO2 MAP3K20 CKAP5 SMC2 TMEM170A NINJ1 FAM91A1 GNAI1 CLIC1 BHLHE40 PI4K2B POLR1B IGF2R ORC1 TSPYL4 NECTIN2 DDI2 PPID SQSTM1 THRAP3 DPF2 SDC4 IFI16 RSF1 TMX1 ISG15 EIF2AK2 NSF MDFIC RPS6KA3 ALAS1 IPO4 SIKE1 OAS3 EMC8 KIF18A MRPL50 ACTR2 RGCC LASP1 SYNJ2 PPP1R27 NFE2L3 SLC35F2 MCM3 RFX7 TUBG1 GET3 PCDHGC3 YY1 IFIT5 MX1 FBXO28 ZNF675 TNF MBOAT2 GATM SLC39A1 ADAMTS1 S1PR3 CDK17 PTGDR2 FZD7 TOMM40 PALB2 DSN1 AIFM1 TP53 NCR3LG1 NQO1 ZNF91 WEE1 ZPR1 ATAD2 TNFRSF21 CBX1 CIP2A AEN GTF3C5 RB1 ZNF367 GOLT1B SRFBP1 SERPINI1 CSTF2 STIP1 DDX10 TWSG1 HSPA14 PARP14 MBOAT7 IL1RN RPS6KA2 VWA8 UGCG PFAS CD9 GPR3 MRPS30 E2F7 NOTCH2 DCTN5 HIF1A STT3B MORC3 DYNC1LI2 IFI44L VCL BYSL TRAM1 HAUS8 CEP170 SEC16A RAD18 IDS PLK1 SMARCC1 DHX40 TP53I11 SLC7A5 CD276 PTDSS1 ARHGEF12 HNRNPA3 SPINDOC IL10RA MED13 UBQLN1 MAFB STRAP EIF3A DPYD WDR12 IL4R DCTN1 FNIP2 AP1S2 PTPRK SH3RF1 NET1 TMEM109 RHOB LYN RDH11 ADORA2B BOD1 EP300 PNPT1 PTPRG SLC25A43 IFI6 DUSP8 OAS2 TAF3 DAGLA CLUH LTN1 FYTTD1 CD44 LTV1 UBR1 HSPA4 DARS2 RPRD1A CNTN4 NAA25 BAK1 PAG1 AK3 TMEM64 YRDC MCM4 ESYT1 NCOA2 PPAT PELI1 RALA CHORDC1 CD164 LAP3 ADO BUD13 NAA15 CHCHD3 CHAF1B STAT1 RBBP4 NCAPD3 MAN2A1 SNTB1 SMC1A CASD1 TWIST1 ABCE1 KAT6A CCL3 TET3 STRIP2 SYNE3 UBE3C STIM1 CD36 CDC45 L3MBTL3 PDE12 DHX29 CHML ULBP2 ITGB1 IFRD1 NPTN POLR3G MMP14 RARA DTX3L EIF2AK4 AQR PDCD4 PSMD3 TGS1 TGFB1I1 TK1 SCAMP1 BCCIP MFSD2A CCDC86 BCAS2 COPS8 LZTFL1 MAP4 FABP4 PHLDA2 COL15A1 CYP19A1 ADAM17 PDCD10 INTS7 BIRC2 A2M CCT6A TIMM17A PTPN11 RWDD1 FOSL1 SAAL1 IFI44 PABIR1 IL1RAP GMFB POLR3D SDE2 DHX15 FTH1 AP1AR NSDHL SWAP70 COLGALT1 IFIT3 CFAP97 LGALS3 ACP1 ROCK1 PPP1R15A EXOC5 SPP1 USP25 USP18 PATL1 RAP1B CYCS SNX19 MBD2 IPO7 CDC20 MCM5 PI4K2A CD93 MCM2 NUP160 DPYSL2 PDXP ACTN4 HGSNAT SENP2 NUP210 ANKRD52 CRISPLD1 ADIPOR1 SAMD9L RNASEH2A KNL1 PGAP4 CEP55 DAXX VIM SYNM IFITM1 HSPB7 USP21 CENPN APOL6 SRP68 PPM1D NUDT15 RNASEL TOP2A GLRX3 WDR43 LIN54 SLC7A1 EEIG2 TFEB PTK2B HSP90AB1 C4orf46 PRDX3 MTMR14 MMP9 OXR1 DKC1 POLR1A PAK1IP1 ZNF697 DHCR24 MSH2 CD83 B4GALT5 ARHGAP21 RTCB API5 SRP72 DST UTP4 XRCC4 DDX21 ACD RGS16 G3BP2 CCDC34 ZBTB9 HERC5 PTPN6 SPTLC2 ME1 LMNA NECTIN1 PRKAB1 UFL1 MTHFD1 GNB4 TMEM9B RRP1B TEX2 RSRC1 PPP2CB PAICS PLP2 HCCS MAN1A1 ATG3 OASL CHD9 MCM6 PTX3 TRPV2 NRIP3 AASDHPPT DDIAS TCP1 EZR MARCHF6 SLC41A1 BSDC1 SCARB2 DR1 DDX1 RAB11FIP2 SPPL2A GLYR1 MT2A JMJD6 ANKRD40 NCAPH COG2 CLSPN MYADM MANEA DUSP4 DHCR7 DNAJB1 HYAL2 EMP3 RAB8B FABP5 LARS2 PRKDC ST6GALNAC4 HMGCS1 TRIP13 MON1B NFYC LMNB2 SCD CISD2 C5orf22 NIPA2 IFIH1 EDEM3 TCEAL9 WDFY4 CDK2AP1 MAML1 HSPH1 CDC40 HEG1 ANP32E PRMT6 NT5C3A THBD MARS2 CDCA7 TOP1 ASXL2 GPATCH11 CDC42EP3 EIF4G2 CCT3 GART PMAIP1 PGK1 LPCAT2 SEMA4A SLC30A1 DCANP1 SMARCAL1 COA7 STK17B RRP15 CALU OAT CSE1L SDHA EIF2B2 BMPR2 IL1B LYAR CD52 NAMPT USO1 C11orf24 TRIB3 CCDC47 XPO4 WDR1 TFRC PDE7B UBXN8 ZMPSTE24 POLA1 NSMAF BZW2 GFM1 SUCLA2 UTP25 RCL1 SLCO3A1 RAB35 OGDH PTPRN2 RC3H2 CD180 TTL MTHFD1L PSMD11 NIBAN1 BAG3 SCYL2 TMEM63B RGS2 EXOC8 PANK3 CLIC4 CDCA5 DDX24 HMOX1 EEA1 MYH9 SUCLG1 SESN1 ITGA4 TIFAB FSCN1 MYL9 AGO2 LONP2 SBDS CLPP HSPA8 NPTXR SDAD1 GLG1 HOOK3 FAM3C NKG7 LIN7A GPD2 PSMD5 SELENOI LY6E CYB5R4 GRPEL1 PLAUR ACO1 PLIN2 HSP90AA1 IFIT2 PTP4A1 TAF1A TPSB2 RBL1 PWP2 FKBP4 HELZ2 LONRF1 PAQR3 PHAX LRRC59 POP1 MAPK6 LGR4 B3GALNT1 TNFAIP3 CTR9 OAS1 MCM7 SLC38A1 NPAS4 NMD3 METAP2 TFAM HDLBP CDR2 WBP11 CDKN2AIP MFHAS1 DOCK11 APC IL27RA APOC1 MAK16 TKT CTDSPL GTPBP4 CCL5 NOL11 TSR1 IARS1 EMILIN2 ANXA1 PIR FXYD6 KIF20B ADAMTS15 RABGAP1 LRRC58 TMOD3 NID1 MRPL19 TAGLN2 SLC43A3 LPCAT1 DBN1 SASH1 EIF4E CENPQ B3GNT2 CAB39 SURF4 PARPBP EXO1 NUCLEOLIN PTPRE SAMD9 SNN EMP2 CLIP1 MCCC2 KCNMB1 RNF41 FEM1C CTSB SEPTIN11 PROCR SLAMF8 SHISA5 YWHAG CRY1 LBR VBP1 PGBD5 CCND3 KIF5B ITPRIP RCN1 C1orf21 MSANTD3 DCTN4 URB1 ZZEF1 SFXN1 SEC23IP EGR3 GINS2 DEK
Column: NIHMS956886-supplement-Table_2.xls-THP1_THP2_cds_exp_up-gene
Caption: their variability was assessed using the cuffdiff and cuffnorm tools within Cufflinks, respectively (See **Supplemental Table 2**)

Genes (300): SOWAHD UCP2 KLF15 GOLGA8N JAG2 TRIM52 SYF2 ZNF317 PCBD1 ZNF579 SAC3D1 MKS1 LDLRAP1 UBXN6 ASPNAT NCAM2 SLC40A1 MAP2K6 JCAD TMEM131L ZNF69 PRXL2A NANS SMIM10 TEDC2 ZNF439 ATP5F1D PTDSS1 CASTOR2 IRX3 MRPL33 SPON2 CPNE3 MRPL41 CETN3 E4F1 GNAI1 SCAND1 ADISSP MIMS2 MEGF6 RGS18 NR2F6 CLEC11A KAT6B LRP3 CXCR2 C2orf81 PLAC8 GNG7 MIF NUDT16L1 TMEM37 DLX3 ZNF711 FZD2 LAMP5 RNF181 MRPL51 COMMD6 AAK1 MED18 PDLIM1 SIVA1 TRIM58 PROS1 MRPL55 MID1IP1 NELFA SPG21 ABHD17A SLC39A3 TMEM160 SMIM20 NOTUM MPST TAF4 BCL2 L3MBTL1 PSAT1 USF2 H1-10 SNTB1 ZNF74 DPEP1 CAPN7 MS4A3 ZNF671 DCPS GOLGA8M NME3 RTL8B CTNNAL1 ATP5IF1 PNMA1 CACNB1 SEMA6B FOXL2NB AKR7A2 ABCA3 GPA33 ZBTB4 ZNF696 CWC27 KLF2 STMN1 NHERF1 CCDC85B MYADM YPEL3 ELANE CRAT NUDT7 METRN VAT1L CEACAM6 NRGN PPM1H ANXA4 MZT2B CFD RIMS3 LTC4S TMT1A STAR AASS PNCK APOE THYN1 SCCPDH IFT57 CDT1 CTSV NUP54 TGM5 AK2 F13A1 NFE2 DPM3 PPP1R35 DMRTA2 PELI2 MLC1 SEMA3G VHL FRAT1 PPP1R27 PCSK4 LTA4H BSPRY TUBA4A FBXL17 MRPL23 DHRS9 CCNG2 ERP29 ZNF580 OSBPL7 RACGAP1 IGF2BP2 PREB OBSL1 CPT1A NECAB3 SLC25A42 HSPB1 PRTN3 HCN2 ZNF768 SLITRK5 PBXIP1 MMUT RIMOC1 H6PD ACACB ZNF528 SESN3 MTARC1 ARX C5 PODXL2 CCNG1 TMT1B VAMP8 TPGS1 HEBP2 NCALD PLA2G12A PAIP1 PHGDH RAB33A CENPH NTSR1 RNF175 RNH1 ZKSCAN8 EZH1 PIN1 TERT DOHH TRABD VIM CTSF SLC44A1 EPAS1 GLB1 SPPL2B SLC2A4RG ACADSB TUSC1 GLO1 BIK RNF122 LRRC45 GPD1L ENHO ALKBH7 CBX4 IDH1 MAGEF1 EVI2B FAM117B HHEX BORCS6 GAMT SLC46A3 SNX24 KBTBD11 SLC25A10 CLDN12 RPL13 CAT TUBA1A CRYL1 NDFIP1 PPDPF FRA10AC1 ADAMTS1 RABAC1 ZNF514 CCDC106 GPR63 GLCCI1 SLC39A10 SERPINB10 CORO2A C9orf40 APBA1 RCOR2 EHHADH SLC25A12 NREP SLC25A1 BEX4 CBX7 SPRED2 ZFPM1 SREK1IP1 TRMU CES3 SECISBP2L THUMPD1 NOP53 AZU1 NPDC1 B3GNT7 BRMS1L RIC1 ABHD8 SPATC1L PPP1R3G ARRDC4 CORO1B OCRL DSCC1 CPE ANP32B LIPT1 DHTKD1 CASTOR1 DEPTOR ZNHIT2 DEFB1 AQP3 RAB44 NICOL1 ZNF569 ADAMTS2 CITED4 RNASEH2B BDH1 IL18 OLFML3 SEL1L3 HEYL SALL4 COX5B MZT2A NKD2 MXD4
Column: NIHMS956886-supplement-Table_2.xls-THP1_THP3_cds_exp_down-gene
Caption: their variability was assessed using the cuffdiff and cuffnorm tools within Cufflinks, respectively (See **Supplemental Table 2**)

Genes (591): SDS HGD S1PR2 TAGLN2 SERPINA1 SLCO3A1 TMEM170B LHFPL2 SLC48A1 DST SYT3 ADGRG5 IER5 WWC2 CTSD RIN3 MS4A7 SART3 CDK18 LHX2 CD276 S100A8 HLA-A TM9SF4 TNIP1 IRAK2 FNDC3B TRIM21 EXT1 GMPR NFAM1 BST2 FAM110A CYB5A CASP1 EIF2AK2 DTX3L ZDHHC18 RAB3D CCND3 PRKACA PDE4B IRF7 IFIT2 ASS1 NOTCH2 PHF11 ZC3H12C NOD2 CHMP5 STAT1 USF1 ADAR SLC12A8 CMTR1 DNAJA1 LONRF1 TNF TNFAIP3 BCL3 POU2F2 IRF2 TWSG1 TANK MT1X LAP3 COTL1 HIVEP2 FCER1G PHC2 PELO CYP19A1 TRIM56 IFITM1 SLC25A43 ESCO2 FSCN1 FGR IFI35 DIAPH2 STARD10 ATP10A IFIT3 EFHD2 TP53I11 TMEM176B FKBP5 CSTF2 RTN1 CCR1 SLBP TRIM36 FGD2 EHD4 IL1RN UTP4 LACC1 SH3TC1 IL10RA SLC15A3 CPXM1 NAGK CGN VSIR OASL NECTIN1 ZNF317 FBXO28 IFI16 AP1S2 OSGIN1 CTSH IL27RA MAP3K20 PPP1R18 SRC MX2 UNC93B1 OPTN CHI3L1 RBCK1 TAPT1 IFI30 PARP14 ELOA IER3 SOD2 AGAP3 PARP10 SLAMF8 HSPA5 SLC43A3 TRIM16 DDX60 ATF5 TMEM205 NRROS IFITM2 CHD9 PLEKHG2 IFIH1 TMSB4X TNFRSF21 TICAM1 LYSMD2 STIMATE PSMA1 BMPR2 NQO1 CD58 HIGD1A HIF1A NRIP1 TIPE1 SLC2A6 PTGIR TRMT6 HAPLN3 SNAI1 BCL9L MRPL14 OLIG2 MTHFD2 GLB1 B2M DRAM1 APOBEC3G VASH1 RBM43 HERC6 DDX21 EMP2 OAS3 ANKRD33B TLK2 HELZ2 IGFBP3 AEN SNX12 CUL1 BRCA2 CIMAP1B INAVA SLC16A3 REC8 PTPRG THBD SP110 USP18 PTX3 BCL2A1 PSMB9 SASH1 RNF213 PRICKLE3 COL9A2 VOPP1 PSMD12 AOC1 RCL1 IFIT5 AKT1S1 GIMAP2 EPHB1 H1-2 COL1A1 MFSD2A GRINA RELB ZMIZ2 MT2A FTL OAS1 PTPRE TNFSF13B NLN VSIG10L ADCY7 ETV5 GDF11 PRMT1 DTX4 DENND3 IFIT1 BHLHE40 DPYSL2 DAPP1 MAD2L1BP PEA15 GBP5 GIMAP8 PSAP ST6GAL1 ABCC3 CCN2 SQSTM1 GTF2E1 PLEKHG3 C5AR1 RTP4 RGS16 AP5B1 ZNFX1 CHCHD7 APOL6 CD59 PGM3 SAMD9L RNF4 CYP27A1 HMOX1 SRXN1 TMEM268 BATF KCNN4 BAK1 NFKBIE MAML2 PIM3 RESF1 LRRC25 RAB24 IFITM3 TMEM121B MARCKS EMILIN2 ME1 SLC25A28 TRIM5 GPD2 PSTPIP2 PLAUR F3 GALNT18 BCL6 WARS1 PAQR8 SPPL2A MICAL2 GSAP RCN1 BTG2 ARHGAP31 SMAP2 PAG1 LYRM4 UBE2L6 MORC3 TP53BP2 IRF9 CSF2RB BLVRA GOLT1B WSB2 CGAS TOX2 SEMA4A SNN CD164 CD74 SAT1 NAMPT LRG1 CDC42EP1 RSAD2 CSRNP1 NR3C1 TIFAB MMP14 CHST2 SH2B3 URB1 RND3 VEGFA LY6E NECTIN2 PPA1 SAA1 PPIF CRIM1 KLF10 TNFAIP6 SGTB CLIC4 TLR2 IFNGR1 KCNQ3 FAM3C SMAD7 SHISA5 BAG1 IFI6 HSD11B1 CCDC102A HMG20A GBP3 FTH1 ABI3 BEND3 CDK12 PLSCR1 DUSP2 SLC45A3 MPC1 LGALS3BP LIMD2 ZFP36L1 TRAF3 FEZ1 RAB8B NEXN PRDM1 RASSF4 ZNF366 CDC73 APOL1 DLL4 ABHD6 CD70 SNX20 PRKAB1 RAP1A CYP7B1 KLF13 PDGFRL CXCL12 MPEG1 TAPBP PATL1 RNASEL MT1F GTPBP1 DYNLT3 NADK SLC35F2 GNB4 DGLUCY CDKN1A NCF1 EDEM1 FERMT3 NPTX1 NFE2L3 OAS2 GTF2F1 NINJ1 SAMHD1 IL2RG ERI3 SIGMAR1 PARP12 PLA2G7 HS6ST1 TPM4 ANGPTL6 C3 JAK2 LYN HAUS8 UXS1 DENND2A ZNF710 ALDH1B1 SPSB1 SIRPA DEGS1 CCDC86 ANXA7 GYPC EHD1 PNKD LGALS9 P2RX7 SAMD14 PANX1 MMP2 ALDH1A1 MSC SUSD6 SAR1B LUM NOL6 ABCF1 FPR1 ALAS1 SDC4 MX1 CD38 MSH2 RTL3 TGFBR1 CYBB MGAT4A PARP9 ARL6IP5 MAFB TNFRSF10D SLC7A5 GSK3A PRKAG2 TFEB TRIM22 RPS6KA2 NCAPH2 DCANP1 CD93 CNTNAP1 PNPT1 SAMD9 RTCB NID1 ISG20 TRIM34 CARD6 XPO5 HLA-B STAT4 PRICKLE1 PSME2 POLA2 VASP ICAM2 KYNU ERFE RAD51D NAPA STX17 BATF2 MMP9 LUC7L ISOC1 NFKBIA SQOR RAB8A CD44 PI4K2B NHEJ1 HRH1 GADD45B TIMP3 CCL5 ADAM11 COL1A2 IFI44L RTL5 DAPK2 THEMIS2 ATF3 BYSL CD40 IGSF6 SPI1 MYCL CASP4 SPHK1 PLIN2 HLA-DRA PIR NCOA7 PELI1 TNFRSF10B SHFL DIAPH1 MSN HSPB7 PPM1K DENND5A WSB1 LPXN FADS3 CPM JUP PGD RGS3 EMP3 SPIB SIGLEC14 TRIM14 EOMES HERC5 TMEM123 CCL2 SERPINI1 DUSP10 TIPIN BIRC3 PIK3AP1 IL6ST S1PR3 PPM1F EFR3A CXCL8 CCL1 LIMK1 PTPN6 CCL19 COL7A1 ICAM1 FBXO39 PLEK EPSTI1 CD209 HBEGF S100A9 ISG15 PIM1 TGFB1 SERPING1 CRACDL SECTM1 SPRED2 LFNG ALOX5AP TOR1B HNRNPA3 F8A1 NIPA2 PRELID1 RAB39A ALOX5 CD83 C3AR1 ZNF697 PTAFR CCL3 CTSC ITGB2 GBP4 ZCCHC24 EBI3 OLIG1 USP12 CYB561A3 TNFRSF1B TOR3A PATZ1 TAP1 LITAF RASA4 NPTX2 C6orf62 BID ABHD17C PML MTF1 NCOA2 GRK3 LGALS3 DAXX IL1B AGTRAP
Column: NIHMS956886-supplement-Table_2.xls-THP1_THP3_cds_exp_up-gene
Caption: their variability was assessed using the cuffdiff and cuffnorm tools within Cufflinks, respectively (See **Supplemental Table 2**)

Genes (189): CCDC9B NFE2 RPL23 MTARC1 ITGAX FBP1 HK3 RNF215 G0S2 CCDC88B NOP53 PCOLCE CLTA PRDX5 EPHB1 RAP1GAP2 ZNF664 TFAP2E FGD3 UPK3BL1 MPO RPL13A YPEL3 ARRDC4 SEZ6L2 NCF4 ARAP3 FOXH1 EBI3 S100A4 CELSR2 DENND1C ZNF784 NLGN2 NCAM2 MOSPD3 ZNF710 AOC1 RPS16 SAA1 CST3 CD37 NHEJ1 OLFML3 RNASE3 ALDOC FSTL3 MAP2K5 LUM RNASET2 RPS9 OPHN1 ITM2C THEM6 CCDC102A RPS19 RPL31 PALD1 HLA-DRA S100A8 CTSG SERPING1 DLX3 RPS24 PARN CD74 MUC1 NPIPB11 RASGRP2 SERPINA1 ZNF763 PFDN5 BRME1 CFD ALOX5 ABCF3 IGFBP2 ELANE GOLGA8N SLC35D2 PIP5KL1 CLSTN3 NOL10 RPL29 TMEM9 SLPI ATP2A3 STXBP1 ATOSB SLC40A1 EPAS1 PTP4A3 PTGDS PRPF8 H2BC21 ARAP1 PTAFR SEC16B PLEKHG4 FCGRT BEND3 A4GALT RPS6 ABCC3 GBA1 NFAM1 PUDP DENND6B OPRL1 SLC35H1 PLBD2 FAM120B DEFB1 OXER1 PICK1 AZU1 PBXIP1 SFT2D3 CDA CRACDL GOLGA8B LMTK3 SGSM2 ZNF16 PRAM1 NCKAP5L RPL3 MNMIP1 PRTN3 PLCB2 PIGZ CCN2 GABRE ANKRD13D ARHGAP4 ZNF629 MMP15 WNT7B MMP2 ZNF467 RPL18A HYAL3 P2RX1 BCORL1 COL7A1 LTC4S TCIRG1 F13A1 S1PR2 TPT1 CNRIP1 PLD3 ADAM11 TP53INP2 COL1A2 RPS4X RPS13 DENND2A RPS28 TRAPPC6A EEF1G COQ8A ZNF814 RPL34 COL9A2 SOX12 LPAR2 RIPOR1 TGM4 H2BC12 CYP27A1 ANKRD24 APLP2 ABAT TBKBP1 RPL39 NPIPB5 PHF1 NPTX1 S100A9 COL4A5 ZDHHC11 MS4A3 STING1 CDK18 PLXNB1 MXD4 MTOR RPS18
Column: NIHMS956886-supplement-Table_2.xls-THP3_THP4_cds_exp_down-gene
Caption: their variability was assessed using the cuffdiff and cuffnorm tools within Cufflinks, respectively (See **Supplemental Table 2**)

Genes (481): DDX24 TPX2 SETD3 POM121C TOP2A CDS1 PABIR1 SUB1 NIBAN1 UGP2 SPTLC2 KCNMB1 ME2 MMP9 PAG1 TNFSF10 IFI6 RND3 SLC25A12 HSP90AB1 RRM1 ASCC3 CCL4 CDC42EP3 NUDT21 LARS2 SPOPL RAB11A CCNB1 ADAM9 ANXA2 HSPA8 HAVCR2 SGO2 EZR MOB1A AURKA LBR MTDH ACTR2 APOL6 RBBP8 BLTP3B FASN KIF20B NPC1 ZFY ARF6 RC3H2 NAGA ZNF697 LRRC40 ODC1 CD180 CCL3 DARS2 DSCC1 ADAMTS1 N4BP2 SMARCA5 CLIC4 CNOT1 STX3 KIF18A C12orf75 PTPN11 PARP14 STRN CXCL8 BHLHE40 THBD PDE12 PIGK RAB8A KIF4A UFL1 TBC1D31 AP1S3 ZNF367 DDX18 PIP4K2A UFD1 HERC5 MANEA HSPA4 HEG1 SPRED2 EMP3 SEPTIN11 KLF10 ECT2 CAB39 METAP2 PSAT1 ECM1 GNB4 RNF2 GNAI3 FZD7 COA7 MAFB MEFV ESYT1 TDO2 TES DCAF11 GMFB TRIM22 CHORDC1 CYCS VPS35 C11orf58 RAB8B SLC31A1 SPC25 TCOF1 DLD PREB CDCA7 ARK2N PPM1D DEGS1 ELOC IGF2R POGLUT3 PSMB9 NEXN AIDA TSNAX HAUS2 TASOR SLC20A1 CEP15 DOHH CD164 PLAUR IL1B RGS1 FOXM1 NEK4 ZNF706 TRIM25 ZNF141 TANK RFC3 PTBP1 RALA SMC1A KIF5B ERGIC2 PSMD14 EPS15 INCENP CCL5 DPYD ANXA1 KLF6 PITPNC1 UBE2S SELENOI TMEM123 CPD CCT7 PLS3 XPO4 RB1 GNLY CPE GTF3C3 ASXL2 A2M XYLT1 UBR2 PAQR3 ITGB1 BUB1B ACTR3 SF3B3 SLC43A3 EIF2AK2 H3-3B ZMPSTE24 SBDS SERINC5 PPP1R15A BRCA2 CALU SLC30A1 NUF2 CTDSPL2 TMX1 KPNA2 DCUN1D5 DCLRE1A PSMB2 IFIH1 B4GALT5 HMGB3 RAB10 FABP5 FAM111B EIF4G2 KPNB1 OASL B4GALT1 CSTB PIP4P2 CIP2A CBL TRAM1 EEA1 SUN2 NUP54 ISG15 MDFIC IQGAP1 PTER ACSL3 CD244 CCDC85B KIF14 DHX15 GAL CTCF UBE2E1 KLF2 NUDT4 CKLF DIDO1 WDFY1 ZNF532 NBN LDHA CCDC71L ABHD2 RHOB CCDC59 GPD2 PLSCR1 SNX3 CNIH1 NKG7 LRRC58 LACTB2 ADSS2 ESCO2 NCAPG IFIT5 UBXN2A PRDX3 S100A10 PLP2 IL1RAP NDC80 NARS2 ANKRD33B ABCE1 CORO1C HSPA13 CCDC15 SCD TYW3 STBD1 CS SRP9 SLC19A2 TRIM33 BAZ1B AHR C9orf40 CCDC47 NET1 E2F7 DR1 ARHGAP18 TMED2 TLNRD1 HSP90AA1 STAT1 HMOX1 NUP205 GLG1 SMC2 CDKN1A PA2G4 MMS22L HDLBP C1orf21 EMILIN2 PPP1R27 NRDC ACBD5 OAS2 CMPK1 ZNF101 DUSP4 RAP1B HMGB1 MYO1E TMEM167A EEIG2 NUP155 GPNMB NCOA7 STAP1 LGR4 PTX3 RNF11 TOP1 TAF9B EIF4E RBM27 MKLN1 TFRC ANXA6 ADAMTS15 RAB11FIP2 CSPG4 ARL5B RRM2 PLEKHF2 MARS2 LAP3 WWC2 NRIP3 RAB6A RPF2 IFIT2 SPSB1 JAK2 FH CENPW COQ10B TMEM216 SEC23A OSBPL11 DCK CHST12 RAD51AP1 NIPA2 ZC3H15 FAM120A TNFRSF10A PRKAR2A YWHAG HSPH1 PNPT1 TGFB1I1 OAS3 SLTM CD52 AP3B1 RIPK2 ADORA2B ATP2B1 TWIST1 CCDC137 RCN2 NAMPT PCNP RBL1 H3C2 PDCD10 SMIM13 DNAJA2 CCL2 LMAN1 USP1 ISG20 SHCBP1 SQLE HIGD1A HEBP2 CDK1 NPTN MMP14 TOMM40L CCNA2 C3AR1 ASPM GATM POLR3D WDR43 XRN2 PTGES3 PERP CCNB2 MYBL2 SSR3 TLE3 TIPARP BCAT1 CENPE YY1 RAD50 RXYLT1 FBN2 HSD11B1 PIGW GTF2H1 PSME3IP1 POLR1F CDC73 RAB39A SGCB DLAT NUCKS1 IFIT3 TGFBR1 PSMD1 CXCL10 TMOD3 TRUB1 ERO1A SINHCAF TNFRSF21 MRPS30 IL1RN HSPB7 PTDSS1 PAICS SGK1 STK3 MBOAT7 LMNA NIPBL QSER1 CDC42SE1 ADCY1 BARX1 NID1 ENDOD1 BPNT2 USP18 DPY19L1 LPCAT1 ARCN1 EIF1AX KIF11 DLGAP5 DDX21 SUDS3 PLK1 GAS2L3 MRPL19 IER5L CAP2 MAN1A1 HSPA4L OTUD4 USO1 HES1 WARS1 PTGR1 XPNPEP1 METRNL PDLIM1 LPL SSR1 HNRNPD WDR1 LRIF1 IFIT1 PHLDA2 DHX40 PLEKHM2 CANX ARRDC3 ROCK1 TTL SKA1 NEK7 SRP72 IPO11 CUL3 GFPT1 GPR180 HK2 SLC16A1 NIPSNAP2 EIF3J
Column: NIHMS956886-supplement-Table_2.xls-THP3_THP4_cds_exp_up-gene
Caption: their variability was assessed using the cuffdiff and cuffnorm tools within Cufflinks, respectively (See **Supplemental Table 2**)

Paper: PMC5903287
